Paper: PMC4227492
Gene lists read by software from the paper's tables and supplementary files (Rummagene). Names were converted to human gene symbols, whatever the organism studied; row order is not kept.

Column: fphar-05-00248.nxml--Unnamed_1
Caption: Table **2**  Drug transporting proteins expressed in the proximal tubule cells of the kidneyOCT1OCT2OCT3MATE1MATE2KOAT1OAT2OAT3OAT4URAT1OATP4C1PEPT1PEPT2CNT1CNT2CNT3ENT1ENT2P-gpMRP1MRP2MRP3MRP4MRP6MRP7BCRP
Genes (11): SLC47A2 ABCB1 ABCG2 SLC22A1 SLC22A6 SLC22A2 SLCO1B3 SLCO1B1 SLC22A8 ABCB11 SLC47A1

Column: fphar-05-00248.nxml--Unnamed_2
Genes (7): SLC22A8 SLCO1B3 ABCG2 SLC47A1 SLC47A2 ABCB11 SLCO1B1

Column: fphar-05-00248.nxml--Transporter
Genes (26): SLC22A12 SLC22A8 SLC47A2 SLC22A6 SLC29A2 SLC22A3 SLC28A3 SLC22A7 SLC22A2 SLC15A2 SLC22A1 ABCC6 ABCC10 SLC22A11 SLC28A1 SLC28A2 ABCB1 ABCC2 ABCC4 SLC29A1 ABCC1 SLC15A1 SLC47A1 ABCC3 SLCO4C1 ABCG2

Column: fphar-05-00248.nxml--Other_names
Genes (16): SLC15A2 SLC28A3 SLCO4C1 SLC22A12 SLC47A2 SLC22A7 SLC29A2 SLC47A1 SLC28A2 ABCG2 ABCC4 SLC22A8 SLC29A1 ABCC3 SLC15A1 SLC28A1
